Paper: PMC13795040
Source: Rummagene, which extracts columns of genes from supplementary tables. Genes are given as human symbols even where the study used another organism, and not in the table's order.

Column: v1.xml-Table_2-Case_ID
Genes (31): AKT1, ARFRP1, CARD11, CCNE1, CDK4, CDKN2B, CHD2, EGFR, ERBB4, FANCM, FGF23, FRS2, GLI1, IGF2, KIT, KMT2C, MDM2, MPL, MYC, NAB2, NF1, NKX2-1, NOTCH1, PDGFRA, PIK3CA, PTEN, RAC1, RB1, TCF3, TERT, TP53

Column: DataSheet1.docx-0-DNA_Sequencing_of_523_Genes_full_gene_Entire_Exon
Genes (75): ABL1, ALK, ARFRP1, ATM, AXL, BCL2L1, BIRC3, BRIP1, CBFB, CD276, CDK4, CDKN2C, CIC, CTCF, CYLD, DIS3, EED, EP300, ERBB3, ERG, ETV6, FANCC, FAS, FGF2, FGF8, FLCN, FOXO1, GATA2, GNA11, GRIN2A, H1-2, H3C13, H3C7, HOXB13, IDH2, IL10, IRF2, JUN, KEL, KMT2D, LYN, MAP3K1, MCL1, MET, MRE11, MUTYH, NAB2, NFE2L2, NOTCH4, NTRK3, PDCD1, PHF6, PIK3CD, PLK2, PPARG, PRKAR1A, PRKN, PTPRD, RAD50, RAF1, REL, RNF43, RUNX1T1, SETBP1, SLX4, SMC1A, SOX2, STAG1, STK40, TCF3, TFRC, TOP1, TSC2, WT1, ZBTB7A

Column: DataSheet1.docx-0-DNA_Sequencing_of_523_Genes_full_gene_Entire_Exon_1
Genes (75): ABL2, ALOX12B, ARID1A, ATR, B2M, BCL2L11, BLM, BTG1, CBL, CD74, CDK6, CEBPA, CREBBP, CTLA4, DAXX, DNAJB1, EGFL7, EPCAM, ERBB4, ERRFI1, EWSR1, FANCD2, FAT1, FGF23, FGF9, FLI1, FOXP1, GATA3, GNA13, GRM3, H2BC5, H3-4, H3C8, HRAS, IFNGR1, IL7R, IRF4, KAT6A, KIF5B, KRAS, LZTR1, MAP3K13, MDC1, MGA, MSH2, MYB, NBN, NFKBIA, NPM1, NUP93, PARP1, PDCD1LG2, PHOX2B, PIK3CG, PMAIP1, PPM1D, PRKCI, PTPRS, RAD51, RANBP2, RET, ROS1, RYBP, SETD2, SMAD2, SMC3, SOX9, STAG2, SUFU, TCF7L2, TGFBR1, TOP2A, TSHR, XIAP, ZFHX3

Column: DataSheet1.docx-0-DNA_Sequencing_of_523_Genes_full_gene_Entire_Exon_2
Genes (74): ACVR1, ANKRD11, ARID1B, ATRX, BAP1, BCL2L2, BMPR1A, BTK, CCND1, CD79A, CDK8, CENPA, COP1, CRKL, CTNNA1, DCUN1D1, DNMT1, EGFR, EPHA3, ERCC1, ESR1, EZH2, FANCE, FBXW7, FGF3, FGFR1, FLT1, FRS2, GATA4, GNAQ, GSK3B, H3C1, H3C10, HLA-A, HSD3B1, IGF1, INHA, IRS1, KDM5A, KIT, LAMP1, MAGI2, MAP3K14, MDM2, MITF, MSH3, MYC, NCOA3, NKX2-1, NRAS, NUTM1, PAX3, PDGFRA, PIK3C2B, PIK3R1, PMS1, PPP2R1A, PRKDC, PTPRT, RAD51B, RARA, RPS6KA4, SDHA, SF3B1, SMAD3, SMO, SPEN, STAT3, SUZ12, TGFBR2, TP53, U2AF1, XPO1, ZNF217

Column: DataSheet1.docx-0-DNA_Sequencing_of_523_Genes_full_gene_Entire_Exon_3
Genes (75): ACVR1B, AMER1, ANKRD26, ARID2, AURKA, BARD1, BCL6, BRAF, CCND2, CD79B, CDKN1A, CHD2, CRLF2, CTNNB1, DDR2, DNMT3A, EIF1AX, EMSY, EPHA5, ERCC2, ETS1, FANCF, FGF1, FGF4, FGFR2, FLT3, FUBP1, GATA6, GNAS, H3-3A, H3C11, H3C2, HLA-B, HSP90AA1, IGF1R, INHBA, IRS2, KDM5C, KLF4, LATS1, MALT1, MAP3K4, MDM4, MLH1, MSH6, MYCL, NCOR1, NKX3-1, NRG1, PAK1, PAX5, PDGFRB, PIK3C2G, PIK3R2, PMS2, PPP2R2A, PRSS8, QKI, RAD51C, RASA1, RHEB, RPS6KB1, SDHAF2, SH2B3, SMAD4, SNCAIP, SPOP, STAT4, SYK, TERT, TMEM127, TP63, VEGFA, XRCC2, ZNF703

Column: DataSheet1.docx-0-DNA_Sequencing_of_523_Genes_full_gene_Entire_Exon_4
Genes (75): ABRAXAS1, ADGRA2, AKT1, APC, ARID5B, AURKB, BBC3, BCOR, BRCA1, CALR, CCND3, CDC73, CDKN1B, CHD4, CSF1R, CUL3, DDX41, DNMT3B, EIF4A2, EPHA7, ERCC3, ETV1, FANCG, FGF10, FGF5, FGFR3, FLT4, FYN, GEN1, H3-3B, H3C12, H3C3, HLA-C, ICOSLG, IGF2, INPP4A, JAK1, KDM6A, KLHL6, KMT2A, LATS2, MAP2K1, MAPK1, MED12, MST1, MYCN, NEGR1, NOTCH1, NSD1, PAK3, PAX7, PDK1, PIK3C3, PIK3R3, PNRC1, PPP6C, PTCH1, RAB35, RAD51D, RB1, RHOA, RPS6KB2, SDHB, SH2D1A, SMARCA4, SOCS1, SPTA1, STAT5A, TAF1, TET1, TMPRSS2, TRAF2, VHL, YAP1, ZRSR2

Column: DataSheet1.docx-0-DNA_Sequencing_of_523_Genes_full_gene_Entire_Exon_5
Genes (74): AKT2, AR, ASXL1, AXIN1, BCL10, BCORL1, BRCA2, CARD11, CCNE1, CDH1, CDKN2A, CHEK1, CSF3R, CUX1, DHX15, DOT1L, EIF4E, EPHB1, ERCC4, ETV4, FANCI, FGF14, FGF6, FGFR4, FOXA1, GABRA6, GID4, GPS2, H3-5, H3C15, H3C4, HNF1A, ID3, IKBKE, INPP4B, JAK2, KDR, KMT2B, LMO1, MAP2K2, MAPK3, MEF2B, MLLT3, MST1R, MYD88, NF1, NOTCH2, NTRK1, PAK5, PAX8, PDPK1, PIK3CA, PIM1, POLD1, PRDM1, PTEN, RAC1, RAD52, RBM10, RICTOR, RPTOR, SDHC, SHQ1, SMARCB1, SOX10, SRC, STAT5B, TBX3, TENT5C, TET2, TNFAIP3, TRAF7, VTCN1, YES1

Column: DataSheet1.docx-0-DNA_Sequencing_of_523_Genes_full_gene_Entire_Exon_6
Genes (74): AKT3, ARAF, ASXL2, AXIN2, BCL2, BCR, BRD4, CASP8, CCN6, CD274, CDK12, CDKN2B, CHEK2, CSNK1A1, CXCR4, DICER1, E2F3, ELOC, EML4, ERBB2, ERCC5, ETV5, FANCA, FANCL, FGF19, FGF7, FH, FOXL2, GATA1, GLI1, GREM1, H3C14, H3C6, HGF, HNRNPK, IDH1, IKZF1, INSR, JAK3, KEAP1, KMT2C, LRP1B, MAP2K4, MAX, MEN1, MPL, MTOR, MYOD1, NF2, NOTCH3, NTRK2, PALB2, PBRM1, PGR, PIK3CB, PLCG2, POLE, PREX2, PTPN11, RAD21, RAD54L, RECQL4, RIT1, RUNX1, SDHD, SLIT2, SMARCD1, SOX17, SRSF2, STK11, TFE3, TNFRSF14, TSC1, ZBTB2

Column: DataSheet1.docx-1-Copy_Number_Alterations_of_500_Genes
Genes (72): ABL1, ALK, ARFRP1, ATM, AXL, BCL2L1, BIRC3, BRIP1, CBFB, CD276, CDK4, CDKN2C, CIC, CTCF, CYLD, DIS3, EGFL7, EPCAM, ERBB4, ERRFI1, EWSR1, FANCD2, FBXW7, FGF3, FGFR1, FLT1, FUBP1, GATA6, GNAS, H3-3A, H3-4, ICOSLG, IGF2, INPP4A, JAK1, KDM6A, KLHL6, LYN, MAP3K1, MCL1, MET, MRE11, MUTYH, NAB2, NFE2L2, NOTCH4, NTRK3, PDCD1, PHF6, PIK3CD, PLK2, PPARG, PRKAR1A, PRKN, PTPRD, RAD50, RAF1, REL, RNF43, RUNX1T1, SETBP1, SLX4, SMC1A, SOX2, STAG1, STK40, TCF3, TGFBR2, TP53, U2AF1, XPO1, ZNF217

Column: DataSheet1.docx-1-Copy_Number_Alterations_of_500_Genes_1
Genes (72): ABL2, ADGRA2, ALOX12B, ARID1A, ATR, B2M, BCL2L11, BLM, BTG1, CBL, CD74, CDK6, CEBPA, CREBBP, CTLA4, DAXX, DNMT1, EGFR, EPHA3, ERCC1, ESR1, EZH2, FANCE, FGF1, FGF4, FGFR2, FLT3, FYN, GEN1, H3-3B, HNF1A, ID3, IKBKE, INPP4B, JAK2, KDR, KRAS, LZTR1, MAP3K13, MDC1, MGA, MSH2, MYB, NBN, NFKBIA, NPM1, NUP93, PARP1, PDCD1LG2, PHOX2B, PIK3CG, PMAIP1, PPM1D, PRKCI, PTPRS, RAD51, RANBP2, RET, ROS1, RYBP, SETD2, SMAD2, SMC3, SOX9, STAG2, SUFU, TCF7L2, TMEM127, TP63, VEGFA, XRCC2, ZNF703

Column: DataSheet1.docx-1-Copy_Number_Alterations_of_500_Genes_2
Genes (72): ACVR1, AMER1, ANKRD11, ARID1B, ATRX, BAP1, BCL2L2, BMPR1A, BTK, CCND1, CD79A, CDK8, CENPA, COP1, CRKL, CTNNA1, DCUN1D1, DNMT3A, EIF1AX, EPHA5, ERCC2, ETS1, FANCG, FGF10, FGF5, FGFR3, FLT4, GABRA6, GID4, GPS2, H3-5, HNRNPK, IDH1, IKZF1, INSR, JAK3, KEAP1, LAMP1, MAGI2, MAP3K14, MDM2, MITF, MSH3, MYC, NCOA3, NKX2-1, NRAS, NUTM1, PAX3, PDGFRA, PIK3C2B, PIK3R1, PMS1, PPP2R1A, PRKDC, PTPRT, RAD51B, RARA, RPS6KA4, SDHA, SF3B1, SMAD3, SMO, SPEN, STAT3, SUZ12, TET1, TMPRSS2, TRAF2, VHL, YAP1, ZRSR2

Column: DataSheet1.docx-1-Copy_Number_Alterations_of_500_Genes_3
Genes (71): ABRAXAS1, ACVR1B, ANKRD26, ARID2, AURKA, BARD1, BCL6, BRAF, CCND2, CD79B, CDKN1A, CHD2, CRLF2, CTNNB1, DDR2, DNMT3B, EIF4A2, EMSY, EPHA7, ERCC3, ETV1, FANCI, FGF14, FGF6, FGFR4, FOXA1, GATA1, GLI1, GREM1, HGF, HOXB13, IDH2, IL10, IRF2, JUN, KEL, LATS1, MALT1, MAP3K4, MDM4, MLH1, MSH6, MYCL, NCOR1, NKX3-1, NRG1, PAK1, PAX5, PDGFRB, PIK3C2G, PIK3R2, PMS2, PPP2R2A, PRSS8, QKI, RAD51C, RASA1, RHEB, RPS6KB1, SDHAF2, SH2B3, SMAD4, SNCAIP, SPOP, STAT4, SYK, TET2, TNFAIP3, TRAF7, VTCN1, YES1

Column: DataSheet1.docx-1-Copy_Number_Alterations_of_500_Genes_4
Genes (71): AKT1, APC, ARID5B, AURKB, BBC3, BCOR, BRCA1, CALR, CCN6, CCND3, CDC73, CDKN1B, CHD4, CSF1R, CUL3, DDX41, DOT1L, EIF4E, EPHB1, ERCC4, ETV4, FANCL, FGF19, FGF7, FH, FOXO1, GATA2, GNA11, GRIN2A, H1-2, HRAS, IFNGR1, IL7R, IRF4, KAT6A, KIF5B, KMT2A, LATS2, MAP2K1, MAPK1, MED12, MST1, MYCN, NEGR1, NOTCH1, NSD1, PAK3, PAX7, PDK1, PIK3C3, PIK3R3, PNRC1, PPP6C, PTCH1, RAB35, RAD51D, RB1, RHOA, RPS6KB2, SDHB, SH2D1A, SMARCA4, SOCS1, SPTA1, STAT5A, TAF1, TENT5C, TFE3, TNFRSF14, TSC1, ZBTB2

Column: DataSheet1.docx-1-Copy_Number_Alterations_of_500_Genes_5
Genes (71): AKT2, AR, ASXL1, AXIN1, BCL10, BCORL1, BRCA2, CARD11, CCNE1, CDH1, CDKN2A, CHEK1, CSF3R, CUX1, DHX15, E2F3, EML4, ERBB2, ERCC5, ETV5, FANCA, FAS, FGF2, FGF8, FLCN, FOXP1, GATA3, GNA13, GRM3, H2BC5, HSD3B1, IGF1, INHA, IRS1, KDM5A, KIT, LMO1, MAP2K2, MAPK3, MEF2B, MLLT3, MST1R, MYD88, NF1, NOTCH2, NTRK1, PAK5, PAX8, PDPK1, PIK3CA, PIM1, POLD1, PRDM1, PTEN, RAC1, RAD52, RBM10, RICTOR, RPTOR, SDHC, SHQ1, SMARCB1, SOX10, SRC, STAT5B, TBX3, TFRC, TOP1, TSC2, WT1, ZBTB7A

Column: DataSheet1.docx-1-Copy_Number_Alterations_of_500_Genes_6
Genes (71): AKT3, ARAF, ASXL2, AXIN2, BCL2, BCR, BRD4, CASP8, CD274, CDK12, CDKN2B, CHEK2, CSNK1A1, CXCR4, DICER1, EED, ELOC, EP300, ERBB3, ERG, ETV6, FANCC, FAT1, FGF23, FGF9, FLI1, FRS2, GATA4, GNAQ, GSK3B, H3C2, HSP90AA1, IGF1R, INHBA, IRS2, KDM5C, KLF4, LRP1B, MAP2K4, MAX, MEN1, MPL, MTOR, MYOD1, NF2, NOTCH3, NTRK2, PALB2, PBRM1, PGR, PIK3CB, PLCG2, POLE, PREX2, PTPN11, RAD21, RAD54L, RECQL4, RIT1, RUNX1, SDHD, SLIT2, SMARCD1, SOX17, SRSF2, STK11, TGFBR1, TOP2A, TSHR, XIAP, ZFHX3

Column: DataSheet1.docx-2-Fusion_Analysis_of_165_Genes_RNA_Sequencing
Genes (23): ABL1, BCL2, BRD4, CDK6, CSF1R, EPOR, ETV6, FOXO1, IKZF3, KMT2A, MAST2, MUSK, NFKB2, NTRK2, PAG1, PDGFRA, PML, PRKD3, RELA, SEMA6A, TAL1, THADA, YWHAE

Column: DataSheet1.docx-2-Fusion_Analysis_of_165_Genes_RNA_Sequencing_1
Genes (24): ABL2, BCL6, CAMTA1, CHD1, DEK, ERG, EWSR1, FUS, IL2RB, LMO2, MBTD1, MRTFB, MYB, NOTCH1, NTRK3, PAX3, PDGFRB, PPARG, PTK2B, RET, SETD2, TCF12, TMPRSS2, ZCCHC7

Column: DataSheet1.docx-2-Fusion_Analysis_of_165_Genes_RNA_Sequencing_2
Genes (22): AKT3, BCOR, CBFB, CHIC2, DUSP22, ESR1, FGFR1, GLI1, INSR, MEAF6, MLF1, MYC, NOTCH2, NUMBL, PAX5, PHF1, PRDM16, RAF1, ROS1, TCF3, TP63, ZMYND11

Column: DataSheet1.docx-2-Fusion_Analysis_of_165_Genes_RNA_Sequencing_3
Genes (24): ALK, BCR, CCNB3, CIC, EBF1, ESRRA, FGFR2, GLIS2, JAK2, MALT1, MECOM, MLLT10, MYH11, NPM1, NUP214, PAX7, PICALM, PRKCA, RANBP17, RSPO2, STAG2, TERT, TSLP, ZNF384

Column: DataSheet1.docx-2-Fusion_Analysis_of_165_Genes_RNA_Sequencing_4
Genes (22): AFDN, ARHGAP26, BIRC3, CCND1, CIITA, EGFR, ETV1, FGFR3, HMGA2, JAZF1, MAML2, MEF2D, NR4A3, NUP98, PBX1, PIK3CA, PRKCB, RARA, RSPO3, STAT6, TFE3, TYK2

Column: DataSheet1.docx-2-Fusion_Analysis_of_165_Genes_RNA_Sequencing_5
Genes (23): AXL, BRAF, CCND3, CREBBP, EIF4A1, ETV4, FGR, IKZF1, KAT6A, MAN2B1, MET, MN1, NCOA2, NRG1, NUTM1, PDCD1LG2, PKN1, PRKD1, RBM15, RUNX1, STIL, TFEB, USP6

Column: DataSheet1.docx-2-Fusion_Analysis_of_165_Genes_RNA_Sequencing_6
Genes (22): BCL11B, BRD3, CD151, CRLF2, EPC1, ETV5, FOSB, IKZF2, KLF2, MAST1, MSMB, NF1, NTRK1, OGA, P2RY8, PDGFB, PLAG1, PRKD2, RECK, RUNX1T1, TFG, YAP1

Column: DataSheet1.docx-3-HumanGenes
Genes (162): AKT1, ALK, ALOX12B, ANKRD11, ANKRD26, APC, AR, ARFRP1, ARID1A, ATR, AURKA, AURKB, AXL, BCL2L2, BCL6, BCLAF1, BRAF, BRIP1, CALR, CARD11, CCN6, CCND3, CD74, CD79B, CDK6, CDKN1A, CDKN1B, CEBPA, CHD2, CHD4, CIC, CREBBP, CUX1, DCUN1D1, DICER1, DIS3, DNAJB1, DOT1L, E2F3, EIF4A2, ELOC, EP300, EPHA5, EPHA7, ERBB2, ERBB4, ETV1, ETV4, EZH2, FANCA, FANCD2, FANCE, FANCG, FBXW7, FGFR2, FGFR3, FOXA1, GABRA6, GATA2, GATA4, GLI1, GNA11, GNAS, GPS2, GRM3, H3-3B, H3-5, H3C10, H3C13, HGF, HNF1A, HRAS, HSD3B1, HSP90AA1, IDH1, IKBKE, IKZF1, INHBA, IRF4, IRS2, KAT6A, KEL, KLHL6, KMT2A, KMT2B, KMT2C, KMT2D, LATS1, LATS2, LRP1B, MAGI2, MAP2K2, MAP3K13, MAX, MCL1, MDC1, MDM4, MED12, MET, MLLT3, MRE11, MST1, MST1R, MYC, NBN, NFKBIA, NOTCH1, NOTCH3, NOTCH4, NTRK1, NUTM1, PAK3, PALB2, PDCD1, PDPK1, PHF6, PIK3C2G, PIK3CB, PIK3CG, PIK3R1, PIK3R2, PIM1, PMS2, POLD1, PREX2, PRKCI, PRKDC, PTPRD, PTPRS, RAC1, RAD51B, RAD51D, RAD52, RANBP2, RECQL4, RHEB, RIT1, ROS1, RPS6KB2, RUNX1T1, SDHC, SH2D1A, SMC1A, SOX2, SPEN, SPTA1, STAG1, STAT1, STK11, SUZ12, TAF1, TCF3, TENT5C, TMPRSS2, TOP2A, TRAF7, TSHR, U2AF1, VTCN1, XIAP, XRCC2, ZBTB7A
